Paper: PMC5762984
Source: Rummagene, which extracts columns of genes from supplementary tables. Genes are given as human symbols even where the study used another organism, and not in the table's order.

Column: main.nxml--Gene_Symbol
Caption: the monocarboxylic acid transporter genes SLC16A8 and SLC16A12 are increased by 2- to 5-fold (**Table 2**)  Relative Expression in Cultured RPE Transduced with AAV-Otx2 and AAV-Otx2L versus Control Transduced RPE CellsAAV-OTX2CACNB2CLDN19CRXDCTKCNJ13KRT18MKI67RDH10RPE65SLC16A8SLC16A12SLC39A12TYRTYRP1
Genes (14): CACNB2 CLDN19 CRX DCT KCNJ13 KRT18 MKI67 RDH10 RPE65 SLC16A12 SLC16A8 SLC39A12 TYR TYRP1
